Paper: PMC3564953
Gene lists read by software from the paper's tables and supplementary files (Rummagene). Names were converted to human gene symbols, whatever the organism studied; row order is not kept.

Column: v1.xml-Table_1-Nearest_gene
Genes (13): BAZ1A CRYGD CSMD1 FTO IBTK INHBA KYNU LRP1B OCA2 PIK3C3 PRDM2 RCOR1 SIX3
